Paper: PMC4815881
Source: Rummagene, which extracts columns of genes from supplementary tables. Genes are given as human symbols even where the study used another organism, and not in the table's order.

Column: bjc2015334a.nxml--Gene
Caption: genome-wide association studies (GWAS), which have so far identified 19 risk loci for TGCT (**Table 1**)  TGCT predisposition loci used as input for polygenic risk scoring modelKITLGBAK1SPRY4TERT/CLPTM1LDMRT1ATF7IPHEATR3Non-codingCATSPER3/PITX1DAZLCENPEPRDM14RAD51C/TEX14/PPM1ERFWD3MAD1L1HPGDSSSR3/TIPARP
Genes (12): CENPE KITLG DMRT1 DAZL BAK1 HPGDS RFWD3 ATF7IP PRDM14 MAD1L1 HEATR3 SPRY4
